Paper: PMC6563381
Source: Rummagene, which extracts columns of genes from supplementary tables. Genes are given as human symbols even where the study used another organism, and not in the table's order.

Column: 40880_2019_378_MOESM1_ESM.docx-0-Coding_sequence
Caption: patients can serve as the genomic background in germline mutation profiling, we used a **1**  Additional file 1: Table S1. List of genes in the pan-cancer 1021-gene panel listed according to their target regions. Table S2. Clinical characteristics of tumor-derived mutation detection in pericarcinomatous tissues from 32 enrolled patients with NSCLC
Genes (118): ARFRP1 BRWD3 AKT2 ATP12A BRCA2 BCL2L11 ACP3 ATG9B BCL2 AKT1 ACSS3 ADAMTS5 ACOT11 AK5 ABCF2 APLP2 ARAF FIRRM ALDH1A3 BMPR1B AGTPBP1 ARHGAP35 APPL2 CAMKK1 ACER2 BRAF ADAM23 ALK ABL1 ARPC4-TTLL3 C9orf43 AP1G2 BCAS2 BTNL3 AGMAT ARHGEF7 ADD2 ANO2 ANKRD13D BRF1 ATP6V0A2 ANKRD36B BTRC ACTL6B ADAMTS19 ATP10B C19orf38 CACNA1A CATIP BCR AMOT ALG5 ATP2C1 ATXN2 ANKRD28 BAP1 ADAMTS20 ALDH2 AKR1B10 ATM LSMEM1 BAX AURKB APC AR BRCA1 ACSM5 BBS9 ABCA8 BSG BMAL1 ACSL1 C1orf35 BCAS1 APMAP ASH2L ASXL2 AHCTF1 BRD2 APAF1 CADM2 AP1B1 CACNA1D ARHGAP40 ADAMTS12 AURKA BLOC1S1 ANKRD30B NOL4L ATXN7L2 ATP10D BRSK2 CACNA1E ALX4 ADAMTSL1 SPOUT1 ARFGAP1 ADAM33 ASTN1 ABL2 ATAD2B ABCC8 TIGAR AKT3 AP3B1 AQP12A ATP8B2 AKR1C1 ADAMTS16 ATR ANKRD27 ANKRD30A ANK2 AXL ACE ARHGEF1 ABCA10 ABCB7

Column: 40880_2019_378_MOESM1_ESM.docx-0-Coding_sequence_1
Genes (119): CEACAM20 CISD3 BRD3 COPG1 CCND2 COL4A5 CDK19 BTK CDK14 DDX24 CDKN1A CDK8 COL5A1 CCT3 DKC1 DMD CASQ2 DCLK2 EMSY CCDC17 CSPP1 COL25A1 CLINT1 CARS1 CBFB CNOT3 CHI3L1 DCST1 CRYBG3 KASH5 DEPDC4 DLST CECR2 CNGB3 CTSF CD274 CNTN4 COL6A6 CCND1 COL14A1 CTCF CDS1 CD300LF CPSF6 COL6A5 CCNE1 CCDC159 CDK6 CD1E CNTN1 COPA DDB1 COL5A2 COL9A1 CYP2A13 CCT6B CLEC16A CATSPER2 CD5L C1S CTNNA2 CDH1 CRTAM CDH24 CLCN7 CSMD1 CHD6 CBL CNKSR2 CTIF CD99 CDKN1B COL16A1 CDK12 CNTN5 CSMD3 CDK18 CDK4 CBX4 BRD4 CDK11A CASP8 CDK13 CYP3A4 CHD4 COL19A1 DIAPH1 CSNK1E COL5A3 CNTNAP3B CDH18 CDH26 CPA1 CGN CNTNAP5 CYP4A11 CNOT4 CHD3 GOLM2 CASP8AP2 DDX3X COASY DHDDS CDKN2A CRTAP CARS2 COL1A1 CYTH4 DGKK C1QA DHCR24 CAPRIN1 CPSF3 CSN3 CCND3 CELA2B CD9 COL4A6 DHX9

Column: 40880_2019_378_MOESM1_ESM.docx-0-Coding_sequence_2
Genes (118): EIF3E FUBP1 DPP10 EFNA5 EIF3I DPP4 ESD ENPP2 EXOC6 GABRD ETNK2 DDR1 GAD2 GAB3 AGO2 F9 EIF2B5 FANCC DNAH9 ERG EIF4H CSF1R FNDC4 CRKL GALNT13 FSHR GLB1L3 DUOX1 FRMPD4 EPB41L2 EYA4 CDKN2B EPB41L4B FAM114A2 FRMD4A FAM3A EIF1AX CYRIA DNAJC11 DOCK3 EXOC4 CHEK1 GINS4 FAM13C DOT1L DYSF EPHB1 FUNDC1 ETV6 ELAVL3 DMXL2 FASTK MICU3 FMN2 FOLH1 FATE1 FRMPD2 FRG2B CHEK2 FAN1 ERBB4 EZH2 FAM86B1 FLOT2 FSD2 FAH EXTL3 EXOC7 DNMT3A EFCAB7 FLT3LG FOXJ2 CTNNB1 ERBB2 ECHDC1 CYRIB FAM177B EFCAB5 GIGYF1 ESR1 DOCK11 DRGX ERBB3 COL26A1 F8 FAM135B EGFR EXOC5 FDCSP ELL3 EEF1A1 FMNL3 DMXL1 EPHA3 GFRAL DNTTIP1 DZANK1 EPHA5 FBN2 DNAJC9 FLNC FRG1 GIPR EIF4ENIF1 EPHA2 BRINP3 EDN1 DDR2 FNIP2 ENTPD6 DNAH10 FAM131B ERCC1 DNAH5 EPS8L3 EFCAB6 GKN2 GALNT14

Column: 40880_2019_378_MOESM1_ESM.docx-0-Coding_sequence_3
Genes (120): RUBCN ADGRD2 IL13RA2 FAT1 KIAA0319 HSPD1 DRC11 IGSF9 GPATCH2 HAUS6 FLT1 ITFG2 HCN1 ARHGAP45 GMDS ADGRD1 KRT9 IL11RA GNAQ ITPR1 HECW1 GPS2 IL1RAPL1 KMT2B LILRB3 KRT2 HOMER2 LCN10 KIF26B ITM2A GAB2 IKBKE KMT2C HDAC6 TMEM94 CRACDL LIPN GRIK2 IFT172 ADGRA3 HMCN1 LILRB4 GNAS FLCN HPS3 GNPTAB KIFAP3 KCNAB2 HID1 KDM4A LARP1 LGALS13 INHBA HECW2 HPS4 GOLGA4 GATA3 ITGA9 LCT KLHL1 ITPKB GUCY1A1 KIR3DL3 ITGA8 ITLN2 FCGR2B L3MBTL1 KLK1 KEAP1 HYDIN FGFR2 TMEM131L HNF4A GUCY2C HLA-DRB5 KLHL14 HAP1 H3C2 LCTL FGFR4 MROH2B KCNQ2 CEMIP INPP5J HLA-DRB1 FLT4 GLYR1 KIAA1191 HECTD4 FOXL2 FCGR3A ELP1 IBSP FBXW7 ADGRG5 KIFC1 GPAT2 HAAO ITIH1 KIF5B KDM6A LARGE2 KIR2DL3 GNA11 FLT3 HAUS5 IL27RA LETM1 HSPA12B GRIA3 IMPG1 KRTAP5-5 FOXA1 FCGR2A KIF13A KTN1 FGFR3 FGFR1 KIF1B KCNH6

Column: 40880_2019_378_MOESM1_ESM.docx-0-Coding_sequence_4
Genes (120): MCF2L2 NMI LRRD1 NOS1 MUC5B NUTM1 MBIP KMT2C MORC1 MAP3K1 MRPL24 MAPKAPK3 JAK3 LMBR1L NLRP4 NBPF10 HRAS MCOLN2 HDAC1 MUS81 LRRFIP2 LRSAM1 MYH8 LRBA LRRC7 KDR IRS2 NUP210 MTM1 KRAS NWD1 KIT NCKAP1 MYL6 LRP2 NXF1 HGF MYH9 MTTP IGF1R MAP2 MAST1 MYH4 INPP4B MTA2 MYL5 MIER2 METTL14 MAPRE3 NCOR1 NARF NUP205 NTM MRPL1 NAT10 IL7R MAEL MAP2K4 NT5C3B MSI1 LUZP4 NLGN3 MDN1 MAP4K1 MYOM1 MICALL1 IDH1 HDAC4 MAP2K1 LUC7L2 MED23 NUDCD2 NACAD MEFV MYH2 LPCAT4 MAP2K2 MBTPS2 MTR CARMIL3 MYH15 NOP2 NLRC3 NEK5 MYO3A MLPH LMAN1L MYBPC2 NRXN2 ADGRL3 LRRC2 NCOR2 MAGI1 IDH2 LRP1B NFE2L2 NBPF1 MYLK2 MAPK3 NRXN1 NELL1 NOS2 LRP4 MORN1 JAK1 MAPK1 MID1 MDGA2 MYCBP2 NIPBL NCF2 MYB NAV3 MGAM METTL5 LRRC72 MRPS18B LTBP1 JAK2 MAN2A1

Column: 40880_2019_378_MOESM1_ESM.docx-0-Coding_sequence_5
Genes (118): PRUNE1 OR4C6 PGAP1 PRKX PCSK5 PDE2A PKHD1 OCA2 PREX2 NF1 MDM4 PRKACA MET PI4KB PHF20L1 PKLR PTPRA PTGES3L-AARSD1 MTOR OTOGL PACS2 PDILT PARP4 PTPRD POLR3GL PTBP3 HACD3 PDCD6 MS4A1 PRSS1 PTCD3 MSH2 PLCB4 PDE4DIP PDIA5 MED12 NOTCH2 OR6F1 PABPC4 PIP4K2C RAB3GAP2 MCL1 PCYT1A RAB1B PRKAG3 PEX6 PPP4R4 OVCH1 P4HB PCLO OBP2A PTPN13 PTGS2 PPP1R17 PDE1C PSIP1 MPL PLEC MLH1 PSG5 PCK2 PCNX2 OTOA OR2T4 PRKCD POLE MITF PAGE1 PSTPIP1 MSH6 PPA1 QRICH2 PREB PAEP PSMC6 MLH3 PQBP1 PRKDC PPIL2 PSG2 RAB6A POLDIP2 OR4A15 PLOD3 OSBPL10 PPFIBP2 MDM2 PLAC8 PHYH PRKN PPDPF NOTCH1 PYHIN1 OBP2B RAC2 MSH3 PPEF1 PIWIL1 OR5L2 PIP5K1C POLR2J MYC PKD1L2 PDRG1 PCNT POM121L12 PRRX1 POLRMT POLR3B NF2 PLXNA1 MYD88 PLCZ1 PHACTR3 PLK2 PTPRM POTEG PSMC4

Column: 40880_2019_378_MOESM1_ESM.docx-0-Coding_sequence_6
Genes (117): SAMD8 PDGFRB SAFB2 RFX3 SPINT1 SLC17A8 RASEF SHISA4 PTCH1 PTCH2 NOTCH3 SSH2 PDK1 PALB2 REC8 NTRK1 SGPL1 PIK3R1 RBM6 PMS1 SLC13A3 SCN9A PSMB1 SCN7A PIK3CA RBMX ST18 RPS5 RYR3 SLC25A1 SIM1 SGIP1 RPL22 RERE SLC26A3 PIK3R2 SPATA13 SLC35B2 RARB SLCO5A1 SCN10A SLC8A1 SLC6A5 RREB1 SEMA6A SERPINA7 SIDT2 SNTG1 RPS6KA1 REG1B SLC4A4 SMTN COP1 RALBP1 SAGE1 SAG SETD1B SPRED1 SGCZ SH3PXD2A OBI1 RAPGEF2 SLC25A30 RPTOR SF3B6 NTRK3 SLC38A5 SPPL3 NOTCH4 SEC24B SIM2 SLC17A6 PDGFRA RYR2 SLC30A5 SLC35B4 SPPL2A SDK2 SLC4A10 SLC5A1 SORCS3 SIK3 SETD2 ST6GALNAC1 SEC14L4 SF3B3 SH3BGR SH2D3A RPUSD4 RPL36A SI SSBP3 PIK3CB PMS2 SLC38A4 SPTA1 RCC1 RRP7A SPART SPAG16 SEH1L SF1 SELP RUNX1 PSMB5 SF3B1 SLC45A1 SLC2A2 SCN3A PRKAA1 SLC43A1 RELN SRRT NRAS SGK1 RNF215 RUNDC3A

Column: 40880_2019_378_MOESM1_ESM.docx-0-Coding_sequence_7
Genes (119): TJP3 TMEM145 TBP TAF6 TPH2 TSPAN12 TMEM132D SMARCA4 TSGA10 TMX3 TIMP3 TEK TNFAIP6 STAT1 TNNT1 TERT TYRP1 SLC38A12 SULT1A4 TGM5 SUPT6H TGDS TTF2 TRUB1 TBX3 RNF43 TIMM44 TNN STAG2 TBC1D3 TYK2 TRIM33 RARA THOC1 THSD7B RAF1 TP53BP1 TCP11 U2AF2 THEM5 TRMT112 TGM2 TRPC5 TNS3 TESC SMARCB1 RET ROCK1 STAT6 SMO TUBGCP5 STK11IP TMEM247 TBL1X TTN TMEM120B TRIM51 SYNE1 TPMT TPCN1 TSKS ROS1 ULK3 STK11 TNR UMOD UBASH3A TCF20 PTPN11 RHEB UCK2 TUBA3C STX3 THSD7A SYNJ2 STAT4 SYCP2L TBX22 TMTC4 TRIO PTEN TNFSF4 THBS2 TIMD4 TMC2 U2AF1 TRIML1 TFDP1 TLE1 TBC1D1 RB1 TARBP1 STK31 RPS6KB1 UBE2Q1 UBE4B UCHL3 TBC1D21 TRIM58 STAT3 UGT8 RHOA TMEM87A TEX35 TRIP11 TBC1D5 TAF1B SUPT5H SYNE2 TUBGCP4 TPTE TMED8 TSR2 TMEM80 RICTOR TCF4 TLL1 TBX15 SRC

Column: 40880_2019_378_MOESM1_ESM.docx-0-Coding_sequence_8
Genes (61): ZNF385A USP12 WASL ZC3H13 ZNF541 ZNF350 ZNF705G UNC5D VHL WDR72 CFAP44 USP34 ZNF687 TP53 WAS ZDHHC11 VIT ZNF563 SYK TMPRSS2 VSIG4 ZNF512B ZNF711 ZNF705B XPO5 VILL ZNF143 WSCD2 ZSWIM8 ZFC3H1 VEGFA ZFR TOP1 UNC13D VAV1 WDR44 XPO4 CFAP251 ZNF414 XBP1 ZNF614 TSC1 ZC3H7B XPO1 UNC13A WDR62 ZMYM4 VEZF1 WLS USP39 VPS13A VPS33B TSC2 TSLIG1 ZAP70 USP48 WDTC1 ZNF804B USP45 XRCC1 WWP2
